Paper: PMC9296468
Source: Rummagene, which extracts columns of genes from supplementary tables. Genes are given as human symbols even where the study used another organism, and not in the table's order.

Column: 41419_2022_5090_MOESM4_ESM.xlsx-ST-EPIvsL-NC-Gene_name
Caption: association between IRPC and protein glycosylation, we performed proteomics and N-glycosylation glycomics analysis (Tables S**1**)  Table S1
Genes (769): HDLBP, TLN1, FAHD1, AUH, EPN1, NME3, COX20, MT-ATP6, HLTF, EPB41L5, TK2, FKBP5, SYNJ2BP, C8orf82, PFAS, PLGRKT, ACOX1, CHTOP, AK2, ACAT2, TAOK3, ATP6V0A1, SLC25A11, ANP32E, NOP14, SNRPD1, FN1, EIF2A, IGSF8, BOLA2, ARL8B, TMEM167A, KYAT3, HSPE1, GRB10, SPTLC1, CPQ, RPS19, PRKD1, DNAJC10, RFC5, HSP90AB1, BZW2, LAMTOR3, IFT25, APEH, DNTTIP2, UNC45A, DHRS4, RPS12, PRKCD, TMF1, ACOX3, RPL35A, ARPC1A, ACAA1, CTSB, MTCH1, MYO1D, DNAJC7, RPL6, ARFIP2, GNL2, LMAN1, RRM1, TMED5, HBS1L, ANXA6, ECH1, EPHX1, ABHD12, WDR1, UBE2Z, PLCB4, RPL27, KIF2A, CTNND1, YTHDF2, IPO4, MACROD1, PAPOLA, MOV10, CBX1, AARSD1, RAB2A, TPP1, HERPUD1, CAPRIN1, SLC27A2, PRPS2, RCN1, PGP, ABCC4, CD99, SLC3A2, EIF1, PKN2, GM2A, HDAC2, CLGN, RPL8, VPS4B, TPT1, RPS7, DNAJC19, LYAR, DRG1, ATP2B1, RPS3A, WDR43, AHCYL2, STAT1, HOGA1, SQOR, PRRC2A, GLTP, UQCRH, ECHDC3, RPS27, CCDC124, GPHN, DDX21, ROMO1, AGPS, GSE1, MCM4, LEMD2, SSBP1, CBR1, EXOSC2, RAB17, VPS28, MTFR1L, ERGIC1, NACA, SIAE, ADSS2, PAK4, PEX16, RPS14, TMEM205, RPS2, RPL35, PAICS, DHX36, RPL36A, CCT5, SHMT1, LYPLAL1, HSPA5, PIGG, MCM6, NIPSNAP3A, CTNNB1, RELA, NUBP2, SLC7A11, GALNT3, EEF1A1, RFC2, TIMM17B, MME, RPS6, PCBP2, DMXL1, SIRT3, AR, QSOX1, CTPS2, NAALADL2, ACADM, HACL1, ETFDH, CHP1, DRG2, NAGA, NENF, OXCT1, CCT8, RPL21, MANBA, EEF2, CAD, PPP1R10, CIRBP, C1orf116, HIBADH, TMEM70, UFSP2, RPS24, STX5, ACSL1, RPS9, MYDGF, ALDH6A1, ACOT7, RPS25, HEXA, TCEAL3, ARG2, AHSA1, CC2D1A, PPP6C, RPS13, STIP1, GDF15, CCT3, STUB1, PARP1, RPL10A, SPECC1L, GSPT1, LACTB, ACADSB, LAMA5, OGFR, ARHGEF16, AK4, FDPS, PHB2, CSNK1D, NDUFS4, TMED7, HMGCL, SLC25A4, MYO6, GNAS, POLR1A, CMTM4, ZYX, ACOT8, MTX3, RPS11, ZFPL1, PKM, DBT, DYNC1LI1, HDDC3, ABCD3, GNAI1, CHID1, AMACR, OLA1, LIMCH1, SAR1B, RMDN3, HARS1, PTRH1, DCPH1, SERBP1, ASCC3, ME2, PCNA, RPL34, RBM12B, STAU1, GATAD2B, VDAC2, USP15, FADS2, ARSA, BSG, SLC25A16, DNAJA1, FKBP4, ZC3H11A, RPL23, MDC1, GLB1, TMEM87A, VIM, DHRS1, DCP1A, HADHB, PPAT, FIS1, MECR, PDCD5, CD59, XPC, TBCD, ADSL, IMPDH2, SLC25A40, RBBP7, RPL19, STT3B, RPS17, HIGD1A, CDC37, POLR1G, NDUFS5, RFC1, CMAS, LSM6, TSPO, APMAP, RFC4, HACD3, MT-ND4, SEC11C, RPL3, MTAP, IDH1, ABHD11, ACADS, FDFT1, ALDH4A1, TKFC, JPT1, UBE2K, EDF1, RPL36, CDC73, CHORDC1, SLC25A22, NDUFAF4, ARHGDIA, DNM1L, TXNRD2, UPF1, ACSS2, ABAT, ABCF3, CASK, UAP1, TUBB8, ACADVL, CCT7, ARVCF, NUCB2, INTS7, AK3, EIF2AK2, MIA2, RPS8, RPS29, EXOSC4, RPL12, BPHL, SPCS1, ACSF3, RPL15, NUFIP2, MTHFD1, CNNM4, TNPO2, TM7SF2, RPL18A, GART, DIAPH1, PHB1, ALDH5A1, PIP4P1, PTP4A1, DDX3X, COASY, ALDH2, CAPN5, RPS28, HSPH1, NOP53, PRDX3, KDSR, SHMT2, PGRMC2, LAMTOR2, TAGLN2, PRMT5, RPL7A, RPL30, CSDE1, GSK3B, SURF6, SDAD1, HYOU1, HYPK, BCAP29, FASN, RPS21, BDH1, PMVK, PCCA, LAP3, MTPN, RPS4X, BRD2, AIP, TBCB, STRAP, ATP2C1, CMBL, SARS2, PRDX5, GAA, RPL10, RPL32, ACOT9, DDX24, TUBG1, GPX4, PNP, CCT4, MAP2K1, DHX30, TMED4, NCAM2, TCP1, KIFBP, MMP24OS, FAM169A, ALDH3A2, PPT1, GNG12, ATP7A, APOO, P4HB, DMAC2L, PRPSAP2, GDI2, UBE3C, VRK1, RUVBL1, DGLUCY, PSME3, CDH1, DNAJA2, CACYBP, ITPA, ERP29, SUCLG2, SEC22B, SETD3, CLMN, CD46, HSD11B2, RPS5, NCDN, NAGLU, SPRYD4, TBCA, HINT2, CMPK1, ODR4, RALA, UBAP2L, EIF3I, ATAD1, TPD52L1, SLC27A1, TUBGCP2, EIF3M, FDXR, PCBP1, ESYT1, UGT2B17, DHRS13, NUDC, CNOT11, MRPL53, REXO2, RANBP1, EXOSC10, DLST, ATXN2, DPP3, ABCB8, HLA-B, RAB6A, PRPS1, SRM, MAOA, MBLAC2, PPIA, PDPR, SURF4, PLS3, BTF3, MCM3, ATXN10, RAB18, SFXN2, NPTN, PPP1R14B, POLR2H, NAXD, HSPA4L, RPL17, GLUD1, ACSF2, ABCD1, PYGB, SUCLG1, CKAP5, PCYOX1, MAP1LC3B, REEP5, LPCAT3, UBL4A, FUCA1, TRMT1L, TRPM4, SLC16A1, SSR1, MAP1B, SLC30A5, CLUH, MYEF2, BYSL, ISCU, ACLY, NDUFA11, ALCAM, EXOG, LAMP2, ETHE1, LDHA, ACACA, MPC2, RRAS, ACTR1B, MAGED2, ATP9A, ERO1A, RPS23, ATOX1, GSR, ISYNA1, GOLM1, CORO1B, RPS26, RACK1, GOT2, MCM5, GLYATL1, GNPNAT1, MTA1, GNB1, G3BP1, SLC25A24, GPX1, PARL, ABHD10, MYH10, SCP2, JPT2, SLC25A20, NDUFB8, PABPC4, PNPLA2, PPP1CC, EIF4G1, RPS18, SOD2, GLRX3, CIB1, PEX11B, SEC63, SLC1A4, CERS4, RPS10, RPL14, CPNE1, HCCS, GSTO1, NASP, MYADM, NFIX, NADK2, GFUS, ASAH1, GCN1, DIMT1, RNF40, RPS3, SLC25A3, EIF5A, CNOT1, RTN4, IPO9, HDHD5, LYPLA2, CSE1L, NIPSNAP2, RFC3, RPL29, RPL24, PPA2, PACSIN2, NOL6, CMC1, MRPL17, TOP2B, CRAT, EIF5B, SLC25A25, CTSH, HIBCH, RP2, TMED2, MECP2, MCM2, PDHB, GRPEL2, RAB25, BCAM, TMEM43, COQ9, GPI, PCCB, NT5C2, TACC2, MGST1, RPL4, LDHB, PDXDC1, UROD, OCIAD2, NARS2, NSA2, RPL38, RAP1B, MPI, SLC9A1, ASMTL, STMN1, RPL11, USP10, TTC19, PEX14, VTA1, UQCRQ, HINT3, RPL22L1, RPS16, SPATA20, DIABLO, TPM1, ENO1, CTPS1, ERAP1, CCT6A, NDUFAF3, GIPC1, ACAT1, ISOC2, ACAD8, ZNF598, FKBP2, RPS15A, GSTK1, TMEM33, GGCT, QPCTL, TOMM34, RAP1GDS1, TXNDC17, AKT1S1, UQCRB, EXOSC7, UTP15, HSD17B8, POLR1C, ECI1, HDHD3, DHRS7B, RAP2B, TMPO, HSD17B4, DCTPP1, SPINT2, RPL28, LRRC40, BCKDHB, EPS8L2, HOXB13, RPL37A, KLK3, RTN4IP1, GALNT2, PPID, CLPX, CARS2, PECR, RPS27L, EIF3C, EIF4A1, IVD, VARS1, LSM12, UQCC2, VKORC1L1, LONP1, FLOT1, CFL1, FEN1, RPL26, UBA5, HADHA, DPP7, RPSA, FLOT2, TUBB2B, NLRX1, VAT1, EIF3G, RBBP4, CD276, C1QBP, HSPA8, TMEM126A, NAP1L1, YIPF6, SLC30A1, SLC25A12, HEBP1, ACP2, FAHD2A, CTBS, CCT2, PHYH, STX4, CLYBL, STK39, HK2, TOR1AIP1, EMG1, PIR, RPL13, DECR2, SLC35F6, ABCC1, RETSAT, TM9SF3, OPLAH, RPS20, ITPR1, MRPL18, TXLNA, CPNE3, SCCPDH, SNTB2, SLC25A1, ARMC10, SDR39U1, METAP1, BCCIP, SURF1, NAA10, FXYD3, HSPA9, GALNT10, TMA7, ERLIN2, PCK2, HEXB, XPNPEP3, TPP2, RPS6KA3, ABCE1, ABHD2, RPS15, TMEM238, UBE2D2, BCKDHA, SH3GL1, NUDCD2, TXNRD1, MRPL46

Column: 41419_2022_5090_MOESM4_ESM.xlsx-ST-ENZvsL-NC-Gene_name
Caption: association between IRPC and protein glycosylation, we performed proteomics and N-glycosylation glycomics analysis (Tables S**1**)  Table S1
Genes (761): NADK2, TCP1, FEN1, ABCD1, SSBP1, NUDC, PPP6R3, OLA1, EDF1, IDH3B, DHRS7B, AK3, SNRPD1, SMARCD2, RPS13, SPECC1L, STK39, HDDC3, GRB2, EIF4G1, RPL37A, ALCAM, MAPRE1, EIF3H, RPL35, FAHD1, LDHB, PPP2R1B, HSPA9, C8orf82, CHCHD10, EXOSC9, LONP1, TACC2, BLMH, MTCH1, MCM4, PRKD1, HEXA, GRB10, RPL8, TXNRD2, TPD52L1, PAICS, SERBP1, JPT2, CCT8, MCM7, SEC22B, GNL2, ACADS, TXNRD1, MAP1LC3B, RPL6, SYNJ2BP, TMEM205, C5orf22, FKBP5, SLC1A4, SOD2, MRPL54, PTP4A1, HSD17B12, PPP2R5D, HBS1L, FUCA1, EXOSC7, DRG2, ASMTL, ACAA1, CCT4, REEP5, RPL27, RPL7A, PACSIN2, GOLPH3, HK2, TIMM17B, TPT1, TMEM70, PARL, CMC1, PCBP1, RMDN3, MYO6, HMGCL, STXBP1, PKM, ATOX1, TMED5, MYH10, TBC1D15, TUBB8, ANXA6, DDX50, RPS10, RPS3, IMPDH2, EIF3K, MIA2, EPN1, CHID1, ATP9A, EIF3F, TXLNA, PTGES3, SEC11C, GSPT1, NME3, TMEM238, RPL4, RPS18, RPL15, JPT1, ATP2C1, CCT5, PAK4, RPL23, ATXN10, TXNDC17, RPL35A, RPS21, SART3, RFC4, USP47, CLMN, RFC5, NCDN, ACOT9, EIF3A, EPB41L5, QSOX1, NAGLU, CLGN, MECP2, SPCS1, PAPOLA, MAP2K3, NAALADL2, RPL36, SUCLG2, ANXA4, COASY, DGLUCY, DNAJC19, ECI1, MME, CSE1L, ZNF512, VKORC1L1, PHYH, DDX5, HOGA1, FKBP4, ZFPL1, POLR1C, RPS27, FKBP2, FDXR, EIF1AX, RPS27L, HAT1, IVD, NUBP2, GOLM1, ARFGEF3, GGCT, RPL12, MT-ND4, PTMA, SLC25A4, DRG1, MCM6, SFXN2, AK2, PRMT5, GNL1, CPNE1, RAN, RAP1B, EIF4A1, PEX14, GLYATL1, CASK, CAPN5, TSLIG3A, CTBS, HYOU1, ABCC1, DECR2, LLGL2, ITPR1, CFL1, SMC4, AKR1C2, ACAT1, CUX1, CD99, TXN, SH3GL1, LMAN1, TFRC, BCKDHB, CLPX, SUCLG1, ABCF3, RPS16, PCCA, BOLA2, RPS14, PNP, SEC24A, PA2G4, SLC25A12, SLC25A20, ACADM, RCN1, MACROH2A2, RPL26, RPL11, RAP1GDS1, PRRC2A, HADHA, MRPL46, DCTPP1, PIH1D1, ABHD12, SLC27A1, EPHX2, PYGB, OGT, OXCT1, CAD, RPS2, COBLL1, SEC63, G3BP1, STX4, TMEM43, THYN1, KIFBP, RPL34, STUB1, RPS3A, MBLAC2, PKN2, RPS29, PARS2, SETD3, UPF1, VRK1, HARS1, CACYBP, HSPA5, NAP1L1, FXYD3, GLUD1, TNPO2, USP15, HSP90AB1, ACOT1, MYO1D, ATP2B1, LDHD, CKAP5, TMPO, RMDN1, NCAM2, GNPNAT1, RPS5, CDH1, METAP1, FADS2, MECR, RPL36A, ARSA, CTPS1, MAP2K1, DDX3X, RPS4X, SLC16A1, UQCRQ, PGP, ABHD2, PLCB4, KDSR, TPP2, FN1, SHMT2, SPINT2, MYEF2, STAU1, SCP2, FIS1, RAP2B, MCM5, OCIAD2, TANC1, SLC25A11, LDHA, VARS1, FAM20B, PMVK, C1orf116, ANKHD1, RPS6, NTMT1, VIM, MBOAT2, TMEM126A, KYAT3, CCDC124, ERAP1, LSM6, PHB2, TSPO, RFC3, PPP6C, REXO2, BPHL, FDFT1, TOR1AIP1, PIN4, NDUFS4, HSD11B2, RPS17, PDCD5, RPS8, LARP1, LIMCH1, RPL21, MON2, ADSS2, AARSD1, RAB6A, SLC25A1, TCEAL3, ACOX3, GATAD2B, VAT1, CHORDC1, TTC19, TM7SF2, ACADVL, PLOD1, MGST1, NASP, PEX16, LAMP2, ATPAF2, UAP1, CORO1C, TBC1D10B, PLS3, GALNT3, ABHD10, APMAP, TM9SF3, SHMT1, HACD3, FLOT2, NOC4L, RPL10, NUDCD1, POLRMT, CCT7, SNTB2, RPLP2, SMYD3, UROD, PRPS1, PNPLA4, RPL38, ACLY, OPLAH, PCNA, RPL28, RPL19, PRPSAP2, HDLBP, TAGLN2, GSTK1, ALDH2, CPNE3, ALDH4A1, CNOT7, ECI2, DNAJC7, MMP24OS, CNOT11, MYADM, COX20, SPATA20, GART, ABCC4, GFUS, TBCD, BCCIP, SLC25A40, ETF1, YTHDF2, WDR43, DHRS4, SYS1, LPCAT3, DPP3, ME2, RPSA, RPS23, XPNPEP1, LAMTOR2, KNOP1, TMED2, RPS26, MTFR1L, NAGA, RPL3, PRR14L, FASN, ODR4, UCK2, UQCRB, ACADSB, RTN4IP1, XPC, RPS24, DMAC2L, ACACA, HOXB13, GNAS, TPM1, LSM12, ENGASE, ERP29, MORF4L2, SUOX, VTA1, PPP1R14B, NDUFA11, DPP7, PCBP2, GTF3C5, NFIX, SURF4, L2HGDH, NLRX1, NPTN, LYPLA2, RPS7, SPON2, MDC1, EIF3E, ABHD11, SLC27A2, MAP2K2, EIF1, GOT2, ARFRP1, RAB9A, DBI, EXOSC2, TMEM87A, RPS11, GLTP, ATP7A, ABCF2, EIF3G, TMX2, TMED4, UGDH, DBT, ADSL, SLC25A25, ACOT7, PDPR, OGFR, NDRG3, PPT1, CCT6A, GNG12, RPL32, RPS25, FDPS, NAXD, BDH1, HADHB, HDAC2, MOV10, PLGRKT, RBBP7, ESYT1, PCCB, NUCB2, NIPSNAP3A, ASCC3, PCYOX1, TMED7, TRUB1, SDAD1, GNAI1, EEF1A1, LACTB, HINT2, ABCE1, EEF2, RALA, NARS2, CMTM4, CORO1B, GSE1, EIF3D, CRAT, IPO4, TBCA, RANBP1, EXOSC10, RPS20, PDXDC1, ABCD3, IDH3G, EIF3C, PRPS2, RPL14, ECH1, HEBP1, RPS15, BSG, EIF3B, CDC37, GAA, IBA57, RPL24, HSPA8, UBAP2L, ACAD8, SDR39U1, NT5C2, CIB1, XPNPEP3, RPS19, CPQ, RPS15A, AHSA1, PTRH1, ATRX, PECR, CTPS2, MAPK1, GAGE2E, EIF4B, HACL1, PSME3, GLB1, PPA2, SPRYD4, TPP1, CTNND1, APOO, RTN4, PIR, AGPS, SCD, SPTLC1, RETSAT, RPS12, PFDN2, FAHD2A, RRAS, PCK2, SIAE, GPX1, LAP3, MTA1, EIF5A, SLC25A17, DNAJA1, TUBG1, HDHD3, EIF2B5, EXOSC4, ACSL1, SLC35F6, PABPC1, SLC7A11, DNAJC10, ARVCF, ERLIN2, SLC3A2, UNC45A, RABL3, SLC25A16, POLR1A, HEXB, EIF3I, GRHL2, GCN1, PEX11B, MRPL17, TRPM4, RFC2, HIBCH, ARG2, UBE2O, YBX1, NDUFB6, SURF1, ETHE1, ACSF3, HGD, PPP1R10, GLG1, CCT3, TK2, MANBA, ATPAF1, RP2, GSTO1, SQOR, VPS4A, ACOT13, ISOC2, ASAH1, USP10, ACOT8, HERPUD1, RPS9, MT-ATP6, ALDH3A2, CTNNB1, CLYBL, RRM1, ALDH5A1, AR, RPL30, GIGYF2, FAM169A, MPC2, TLN1, NUFIP2, APEH, UBE2K, CNNM4, HSD17B4, ECHDC3, MTX3, RPL18A, AMACR, DCP1A, DNM1L, ACAT2, STEAP1, GALNT2, GSR, BZW1, CTSB, HINT3, LYPLAL1, ADNP, RNF40, UFSP2, IFT25, PIP4P1, IPO9, GNB1, PPP3CA, NIPSNAP1, SARS2, STMN1, WDR1, GALNT10, ARMC10, RBBP4, SIRT3, PRDX1, PPAT, STX3, GLRX3, DHRS1, NAA15, GDF15, VPS26B, NDUFS8, CLUH, CCT2, ACOX1, NACA, SLC30A1, BCKDHA, GIPC1, GAMT, EIF3L, BYSL, MICOS13, CMAS, EPS8L2, LRRC40, LGALS3BP, STRAP, DBNL, ABAT, DIABLO, TMEM167A, GDI2, RABGGTA, HSPH1, PBDC1, UQCC2, MAT2A, INTS7, GDAP1, RPL13, PPIA, HSPA4L, CSDE1, HSDL2, UGT2B17, HIGD1A, MCM3, MAP1B, SRM, LAMTOR3, AUH, EXOG, BCAP29, NMRAL1, ACSF2, COQ9, EIF2A, PPA1, GPX4, MTHFD1, DYNLRB1, RPS28, ARL8B, HIBADH, DHX37, STAT1, MACROD1, PRDX5, DIAPH1, ARHGDIA, ERO1A, RPL10A, GTF2I, SLC25A24, SNAP29, PFAS, PHB1, ATP6V0A1, TMA7, TOMM34, SLC9A1, ATXN2L, RPL17, CMBL, ALDH6A1, RACK1, CAPRIN1, HLTF, STIP1, PSMG3

Column: 41419_2022_5090_MOESM4_ESM.xlsx-LT-EPIvsL-NC-Gene_name
Caption: association between IRPC and protein glycosylation, we performed proteomics and N-glycosylation glycomics analysis (Tables S**1**)  Table S1
Genes (1119): GGT1, RRAS, DCTPP1, SIAE, VARS1, SLC25A4, ARL8B, TMEM167A, ABCF3, PCCB, RAB2A, UFSP2, EXOSC9, ACOT1, HIBCH, GMPS, CNDP2, MANEA, TMEM33, RABGGTA, NDUFA3, GALE, AK4, DHRS7B, PSPH, RPS23, OGFR, EIF3D, ARID2, RTN4IP1, C8orf82, STX3, ATIC, ALDH3A2, PPP6R3, RPS15A, GM2A, MAP2K1, CSDE1, TMED2, OCLN, HLTF, KGD4, AGTRAP, UNC45A, CACYBP, GAGE6, ARMC10, CHDH, HINT2, PRDX3, DCP1A, EIF3M, BCCIP, LYPLAL1, GUK1, CNOT1, EIF3A, AIP, REXO2, ATP2C1, PPA2, WDR1, CCDC124, MTA1, SOD2, THOC3, TMEM209, RPS9, C5orf22, NFIX, NTMT1, NDUFS4, FTO, RAB9A, NT5DC1, DIABLO, RPS3, BCAP29, ALDH6A1, MOV10, PDHB, VAT1, PSMG1, PEX11B, PARP1, PAICS, RPS6, ZYX, SHMT2, MIX23, G3BP1, DECR2, PAFAH1B3, RPS3A, NRBP1, RDX, GNB1, CASK, MYADM, EIF3C, RAB25, RPL38, HACD3, UBE2E2, MRPL10, TNPO2, ACTN4, TSPO, CCT5, UQCRC1, GALNT3, EIF2B5, TCP1, KIAA1191, MRPL43, ALDH5A1, PCYOX1, UBE2L3, BAG6, PGAM1, ADSL, ACLY, CRYZ, SCO1, NPEPPS, RPS26, ACTN1, NDUFS2, DENR, UBR4, SLC25A20, RAB23, ARHGDIA, CHORDC1, PRPSAP2, SDC1, PYGB, RBBP7, HSPD1, SH3GL1, SPON2, PCBP1, AARS1, RPS27L, USP14, STAU1, GSR, TUBB, IGF2BP3, HACL1, TBCD, PSMB3, GATAD2B, LYPLA1, GDI2, LDHB, NAP1L4, RCN2, PFKL, MACROH2A2, ARHGAP35, PA2G4, PRPS2, KDM1A, EXOSC4, RPS25, RPS12, ACADM, UQCRH, SDR39U1, GAMT, CAD, HARS1, COQ7, HSP90AA1, SEPTIN5, DLST, PHB1, ADRM1, PFKM, ATP5F1D, CARHSP1, TMEM87A, ACOT13, CLYBL, EXOSC7, USP10, POTEE, CCT3, TOR1AIP1, EIF2A, CTNND1, RPL13, FXYD3, DPP7, PDHA1, MAP2K2, ATP2B1, L2HGDH, ACAT2, DECR1, RAB2B, UQCRB, EIF3K, RETSAT, CFL1, SEC62, TIMM8A, ALDH2, RCN1, BAZ1B, ITPR1, OCIAD2, CAPN5, VPS4A, MTHFD1, GALNT10, CLMN, PKM, YTHDF2, EIF5A, RPL21, RPS2, FN1, TXN, PTMA, ECPAS, SEPTIN9, ESYT1, TIMM9, DNAJA1, GOSR1, RPL34, CD59, AGPS, C1QBP, CERS4, ERGIC1, TMPO, IPO7, RPL30, GAGE2E, TXNRD2, GOLM1, RPL15, PPP3CA, ATP5PF, TMEM205, LDHD, PPAT, MRPL12, HSD17B12, SLC25A21, HCCS, CMC1, ACSF2, LMAN2, RFC2, NPC2, SLC9A1, RDH14, HMGA1, NDUFS5, MTCH1, PPP1R10, MFN2, MTX3, OSBP, MTPN, EIF1AX, APOO, CMAS, SCYL1, EPN1, TKFC, ARHGEF16, UBE2I, TPD52L1, FAM169A, TAGLN2, RPS17, HOXB13, NOP14, PDPR, NDUFB6, EBAG9, FDXR, RPS8, WARS2, GPI, ARFRP1, JPT2, PTGES3, MICOS13, PRDX4, CLCC1, NIPSNAP3A, ENOPH1, CNOT7, DHRS4, DHX36, ECI2, ACTR3, SSR1, NHERF1, PDCD6, RPL12, MYO6, TMED5, GATC, TACC1, CTSD, PRDX2, PPP2R1B, IARS1, TCEAL3, ME2, PGD, RPL13A, LLGL2, LEMD2, ERAP1, RPL37A, GORASP2, LSM6, DBR1, ARPC1A, HSPE1, RAB6A, TPT1, PPME1, RPL32, PCNA, GAA, COPZ1, KIF2A, LGALS3BP, MON2, DDX50, RPS15, CHCHD3, COQ9, RFC5, RPL36, BZW1, SUCLG1, TK2, VTA1, LENG9, KRI1, ARL6IP1, PABPC1, VIM, ACADSB, ARPC4, XPNPEP1, NHP2, GSTK1, KPNB1, PFAS, PSME1, NDUFB8, RPS7, SERPINB6, PPP1R14B, ALDOA, MTX1, CALU, IDH2, STAT3, SFXN2, GSTO1, CSTF2T, RPL18A, PNPLA2, CCT4, GRPEL2, EIF3I, ARFGEF3, RRAS2, BDH1, PRPS1, STRAP, ANXA6, EIF4G1, HSD17B4, GIGYF2, GNS, SPTLC1, DNMT1, TBCA, SEC24A, NIBAN2, AHNAK, TNPO1, ABCE1, CKB, POLR1A, GSN, EEF1A1, OGDH, MTFR1L, SLC25A3, UGGT1, TMEM126A, SURF4, CD276, BCAT2, CTNNB1, HIBADH, RPS24, SEC11C, COA3, PPA1, TXNRD1, DDX6, OPA1, PAK4, BUD23, HSPA4L, TBCB, MCM6, EIF1, RANBP1, SEPTIN7, MYDGF, TUBB8, IVD, NARS2, TM7SF2, XPOT, NUTF2, PAFAH1B2, MAT2A, NDUFB4, SIRT5, ATOX1, GLUD1, DNAJC19, ADSS2, GTF2I, LARP1, ASNS, CSE1L, SERBP1, SPCS1, MICU2, NLRX1, CHTOP, SNAP29, PLS3, NVL, TPM1, ASS1, ZFPL1, RAB32, TPP1, ACSL1, KDSR, ANXA4, TACO1, UBE3A, IDH3G, PRDX5, DDX21, TARS1, THYN1, VMA22, ELMO3, PDCD6IP, RPL28, CHP1, CRK, STX4, ACO1, CCT2, IPO9, NAP1L1, HLA-A, CTBS, SLC4A4, TXLNA, RPL4, NDUFS6, ATXN10, EIF3B, HNRNPH3, NAXD, TWF1, PSAP, SCP2, MTAP, RPS28, DNAJB1, SUCLG2, SMARCA4, AMPD2, ACAT1, KYAT3, RAP1A, STIP1, ECHS1, LMAN1, FAU, UQCRQ, SEC22B, HDLBP, DHRS13, UROD, CPQ, TOR1AIP2, SACM1L, STK39, STXBP3, GNAI3, RPS13, POLR1G, AIFM1, EIF2AK2, FKBP3, SETDB1, GNG12, TRIAP1, NME3, RPL31, MGST1, DHX37, TIMM17B, PCCA, FDX1, EIF4H, GSE1, NDUFV2, STAT1, TMED9, SPECC1L, CIB1, QSOX1, DRG2, UBE2K, CNPY2, ACTL6A, APMAP, BROX, LAMTOR5, UBA5, PLGRKT, SLC3A2, CDC37, MDC1, ERP29, FAHD2A, AR, PFDN2, SLC25A11, ILKAP, ALDH4A1, AK2, LACTB2, LAMTOR3, SRM, ATP11A, ABHD16A, NAGA, RBBP4, IDH3A, XPO1, NDUFS8, AHSA1, FIS1, RPL6, DDX28, RPL8, RDH13, SYNJ2BP, NT5DC3, ACOT8, GNAS, NFS1, SFXN3, DMAC2L, SLC30A6, CLUH, GPX4, APEH, ANKHD1, PRKD1, CROT, APRT, TMED4, ARL3, LMAN2L, PCK2, EIF3H, DDX52, MIA2, BOD1L1, HDAC2, RMDN3, RPL35, TIPRL, SNTB2, EIF2S3, ACOT9, GPX1, PDXDC1, LARP4B, PIN1, EPB41L5, NDUFC2, HSD17B10, GCN1, TPM4, CDCP1, GALNS, MRPL50, DIAPH1, ACACA, TBC1D17, RPL3, RNF213, PHB2, PIP4P1, MCM4, SEC24B, CYB5R1, USP5, HSPA8, RELA, RPS19, CHMP2A, TLE3, GFUS, ROMO1, DNM2, ABCC1, UQCRC2, RPL26, ABCC4, GGCT, MESD, NDUFA10, DDX3X, MYEF2, PIR, RBM15B, ERO1A, ACAD9, TRIP11, LPCAT3, CBR1, RPS27, MARCKSL1, MAPK14, AHCY, CD99, GAPDH, TXNDC17, NDUFA5, TXNDC12, JPT1, FKBP2, COA6, DCPH1, NCOA5, SLC25A16, EIF3G, RPS21, AASS, SRSF10, RPL7A, PFKP, CHCHD4, SNX5, AGPAT5, HDHD3, CC2D1A, RAP1B, ANXA11, NASP, CTSH, GOT1, MACROD1, PABPC4, ASMTL, WDR77, RPL10A, EIF5B, RALA, MYG1, ATP7A, ANXA7, ACP2, SLC27A1, YWHAQ, TMED10, UQCC2, RPS29, CYB5R3, UPF1, PTPA, PHYH, COX20, LACTB, METAP1, ABCB8, FKBP5, ETF1, PGK1, RPL5, LAMP2, RPSA, ARG2, EIF2B4, UBA6, GSPT1, NT5DC2, DBT, ZDHHC3, GART, EIF2B3, IPO5, COTL1, C1orf116, HEXA, EPRS1, ASAH1, HIGD1A, PMVK, ACSF3, RPL23, RPL27, NPTN, RACK1, TMEM43, PKN2, SHC1, COX17, TSLIG3A, UCHL5, PRKCSH, ACADS, MAPRE1, PARL, GNL1, MT-ND4, MMP24OS, CKAP5, MTARC1, LARS1, TTC19, CPNE1, SUOX, DLAT, ABHD12, MANBA, HMBS, PSMB6, RPL36A, HYOU1, RPS18, ARHGAP1, RFC4, UBQLN2, DPP3, NDUFA6, HMGCL, NT5C2, RBM42, ECI1, RUVBL2, EIF4A1, MPC2, EPHX1, RPL35A, H6PD, CMPK1, HSD11B2, PRCP, LETMD1, TUBGCP2, LIN7C, MRPL17, AKR1A1, PCBP2, SLC25A25, AARSD1, STX5, COX5B, ABAT, EEF2, ACY1, SPRYD4, XPC, FASN, UGDH, NSA2, PLEC, RAP2B, CTSB, EDF1, HSPA4, AIDA, RPS4X, SQOR, MECR, ARVCF, RP2, DGLUCY, MSMO1, AMACR, SNX1, CLIC4, MAPK1, ZRANB2, GCDH, HSPH1, NDRG2, YARS1, SLC1A5, CD46, MPI, EXOSC2, ERLIN2, SLC16A1, CPNE3, ACOX3, GDF15, EIF4E, MTX2, PHGDH, RPL14, RANGAP1, SHMT1, FEN1, SAMHD1, PAK2, DBI, BCL2L13, SLC25A1, CDH1, CAP1, RPL17, HOGA1, ABCF2, IMPDH2, STX12, SLC30A1, BCKDHB, NMT1, EIF3F, DNAJC10, FDPS, RRAGC, ACADVL, SLC25A24, TMEM70, TUFM, PGP, EEF1G, EIF3E, CAPN1, GLRX5, USP9X, SORD, RIDA, BAG2, PSMC1, NADK2, FLNA, ECHDC3, NENF, RRAGA, TXNDC5, CMTM4, DHX30, NDUFA11, MAP1B, NOP10, RPL10, EPHX2, PPP5C, PPOX, PRMT1, MCTS1, IPO4, VPS28, SIL1, OXCT1, GOLT1B, NAGLU, XPO7, MAPT, PMM2, KLC1, GLYATL1, GPD1L, HSDL2, BPHL, LSM8, COASY, BTF3, ETFDH, FUCA1, HEBP1, KIFBP, C1orf35, NACA, IDH3B, PPP1CC, ARFIP2, RPL11, CUL4A, EEF1A2, TNPO3, CBX1, STEAP1, PTRH1, ARSA, NAA15, DRG1, BOLA2, ATPAF2, TFRC, SLC25A13, RPL24, LYPLA2, VPS4B, PARS2, RPS11, SCCPDH, NIPSNAP2, LSS, PTPN11, TMF1, PTCD1, HSP90AB1, NUDCD3, GMPPA, PRMT5, FDFT1, RPS10, UBE2V1, GULP1, MAP2K3, ENO1, SSBP1, VAMP8, CLIC1, KPNA6, GLB1, ABCD1, LAMTOR2, NUCB2, ABHD2, TTLL12, NDUFB9, CDC73, NQO1, LIMA1, KLK3, ATP6V0A1, BSG, INTS7, TMED7, EIF3L, MRPL46, GOLGA2, HSPA9, NAAA, CLGN, ACO2, ACBD5, ADAM10, DYNLRB1, OLA1, STK26, QPCTL, VASP, SLC1A4, BCKDHA, SPCS2, PPP2R1A, TANC1, PYCR3, EXOSC10, HADHB, MECP2, MAP7D1, PEX14, UBAP2L, MYO1D, FAHD1, NDRG3, CNNM4, TRPM4, LRRC47, SAMM50, CPT2, CCT7, ENSA, CORO1B, CTPS2, RPS16, RPL7, ACAD8, MAP1LC3B, ISOC2, CD2AP, HINT3, ACOX1, FKBP4, RTN4, AUH, NDUFAF3, CUL2, SPATA20, NUBP2, SUMO1, SEC63, STUB1, TLN1, LAP3, CARS2, RPS14, AK3, ABHD10, AK1, RPL19, APOOL, RAN, PECR, ALCAM, STXBP1, CUX1, SARS2, SIRT3, PRDX1, SFXN1, LDHA, UBE2N, LONP1, IMMT, PAPOLA, MRPL18, HADH, ACAA1, PTP4A1, HSPA5, NUP188, ETHE1, UBL4A, MBLAC2, ATP9A, GRPEL1, SLC27A2, NHLRC2, PFDN5, MRPL35, FXN, GOT2, ABCD3, CUTA, IBA57, PDCD5, LBR, PPIA, IARS2, SLC35F6, CCT8, DYNC1LI1, APPL1, CCT6A, TRAM1, DNAJA2, MAN2B1, RAB18, SLC25A12, P4HB, HADHA, HEXB, RPS5, CARS1, POLR1C, PDHX, RFC3, PNP, RABL3, BLVRA, DSC2, ATPAF1, TRIM25, NDUFAF4, TUBG1, CALD1, RAB3GAP1, HLA-C, DNM1L, ATP5MG, PLIN3, PITPNA, RPS20, CAPRIN1, ODR4, MTHFD1L, NCAM2, ECH1, SLC35E1, ABHD11, CMBL, CLASP2, PSMD10, DHRS1, LRPAP1, NAPRT, LMNB2, HSD17B8, RUVBL1

Column: 41419_2022_5090_MOESM4_ESM.xlsx-LT-ENZvsL-NC-Gene_name
Caption: association between IRPC and protein glycosylation, we performed proteomics and N-glycosylation glycomics analysis (Tables S**1**)  Table S1
Genes (1201): RCC2, TMED4, GMPS, COQ9, PDF, GNB1, KGD4, SFXN1, SPATA20, UBA1, CNOT11, UQCRH, SLC27A2, LETMD1, ESYT1, ERGIC1, NIPSNAP1, SPTAN1, PTPA, HACD3, PNPLA2, ETFB, RPL23, PRKD1, DMAC2L, GFPT1, MRPL38, PFDN5, SLC25A10, RAB18, RUVBL2, CTSD, NDRG3, SMARCA4, GDI2, DHRS4, BTF3, SCARB2, ERP29, PSPH, GCN1, MME, NFIX, DPP7, PPCS, EIF3C, CBX1, UQCRFS1, ACADSB, PMPCA, C1orf116, PPP2R5D, NPTN, MCTS1, EXOSC5, COMTD1, NRBP1, RPS15A, MMUT, YBX3, NUDC, ABHD12, PSME3, RPL36A, MRPS26, YBX1, SLIRP, DDX39A, GSTZ1, UFSP2, PSMG1, GPKOW, ATP2B1, NDUFS4, IMMT, JPT2, FXN, RNPEP, RPS24, RPL10, CTSH, EIF2AK2, HDHD5, LMAN2, CYB5R1, XPNPEP1, ATXN2L, RPS27L, RPL21, DGLUCY, CMC1, CSE1L, DECR1, PPP1R14B, BRD2, PSMC1, AGR2, SLC35F6, RPL4, HSP90AA1, DDX3X, CTPS2, WDR77, FDX1, GDAP1, UGDH, SLC4A4, NDUFB4, STX3, GPHN, GORASP2, UBAP2L, LLGL2, PNP, LOC102724594, CREG1, ACO2, RPS8, TPP1, NDUFA9, FAHD1, RPL36, MPV17L2, ALDH4A1, POLR2H, ANXA11, PFKM, BCKDHB, SSR1, NOC4L, SSRP1, PSAP, AUH, PCNP, NDUFA13, IARS2, TOX4, GPX1, TAGLN2, NAP1L4, MAN2B2, RAB9A, NDUFV2, TCP1, ACSF3, MYG1, CTNNB1, DLD, RRAGC, GFM2, SLC25A20, TFAM, HSDL2, TIPRL, MT-ND4, SHMT2, ARL8B, ALDOA, NDUFA2, FN1, PGP, NDUFB9, BRD3, MIA3, GLRX5, RBBP4, ARMC10, CYC1, ISOC2, GOPC, COASY, DCPH1, GOLM1, RPS28, PRMT5, PEX11B, CSRP1, ACBD5, ITPRID2, QKI, CMBL, WDR74, OXCT1, NDRG2, PTRH1, MRPL21, HSPB1, CLCN3, AMACR, DIMT1, NDUFAF3, ALDH9A1, SDHAF4, ACAT2, SRPRA, HSD17B4, VARS1, RBM15B, NAAA, TFRC, GTF2I, NADK2, RP2, RAN, PITRM1, MRPL35, PARL, LENG9, PAK2, NDUFA6, HLA-C, FAM162A, DCXR, MRPS31, TOR1AIP1, NDUFV1, GAMT, NOP10, EXOSC4, MYEF2, PAICS, EIF3K, UQCRC2, IPO4, TXN, TARS2, RPL11, MRPL9, RPL32, DNMT1, NDUFS2, CCT3, PHB2, GAGE2E, NACA, ARG2, ARPC4, MON2, ATAD1, BAZ1B, LDHB, MRPL12, MACROD1, KPNB1, ABCE1, PLBD2, CDC50A, NUFIP2, STAT1, STXBP1, ASNS, ENY2, TLN1, VPS4B, MECR, TUBA1C, CMAS, RPL10A, TUFM, RFC2, PTMA, KIAA1217, TKFC, FADS2, NENF, MTFR1L, ACOT8, RPL31, GFUS, DYNLRB1, CNOT1, STIP1, NOC2L, IBA57, HSPH1, ABHD2, GRPEL1, VIM, SSBP1, TRMT1, HIBCH, CCT4, KLC1, TSR1, RPS16, AHSA1, UBR4, RPSA, TBCA, PDCD11, NCAM2, NAGLU, PGK1, PHB1, SDHC, PIR, SCYL1, DYNC1LI1, BSG, PDCD6, PAPOLA, EARS2, PA2G4, GIGYF2, CFL1, ABCB7, AK3, AIFM1, PCYOX1, PPP3CA, MICOS13, DNAJC19, HSD17B12, VTA1, YIPF6, UBE2E2, TMEM205, PSMF1, TUBB2B, RALA, RAP1A, MCM4, PPOX, RPS14, GALNT10, UNC45A, ECI1, TWF1, ACLY, FKBP3, EXD2, RPS13, PRPS1, EXOSC2, SULT1A1, NDUFA11, LDHA, TSTD1, SEC62, ADSL, EIF3G, KPNA3, SPTLC1, PSMD11, TNPO2, UBE2K, APEH, UQCRB, GART, SEPHS1, MFN2, DENR, PECR, CD2AP, THOP1, CYB5R3, PC, POLR1C, VBP1, VPS28, FEN1, RRAGA, BCL2L13, IPO9, HMGCL, MDC1, TUBB4B, RNF213, HMBS, SUOX, PRDX1, EIF3B, CRK, RPS3A, AARS1, COA3, TSPO, TRIP12, UTP14A, DECR2, PTGES2, MPI, RRP1, ALDH2, CBR1, PCCB, ABCD3, XPO1, CAPRIN1, SUCLG1, APRT, AK4, RPS20, TRNT1, PPAT, INTS3, CCDC124, UAP1, TXLNA, NVL, RTN4IP1, FDXR, KIF5B, BCAT2, EEF1A1, PFKL, ECI2, GAA, MAP1B, DSP, FASN, CAD, CARHSP1, DIABLO, ECHDC3, COX20, EIF5B, PLGRKT, DTNB, VAT1, UBE2N, CCT6A, AFG3L2, HK1, PTK2B, CKMT1A, ACADM, APOOL, MRPL54, CHORDC1, EIF3M, HSD11B2, MCM6, CMPK1, LDHD, NAP1L1, HBS1L, ISYNA1, SLC9A1, EIF4G1, ARL3, SLC7A1, LONP1, LMNB2, EIF2S3, EXOSC7, HADHA, MTPN, AK2, MAP1LC3B, UQCC2, SPON2, RPS3, NDUFB6, HACL1, HCCS, ZFPL1, ABHD11, PYCR3, AHCY, MECP2, ETHE1, ACAD9, SLC25A40, SIAE, MAP2K2, PCK2, RPS11, MRPL13, EMG1, DNAJC7, RPL19, ACOX1, USP5, TMEM126A, PDXDC1, GTPBP6, CTPS1, SOD2, FKBP4, PABPC1, TIMM17B, TMEM192, TMEM230, LGALS8, UNG, HADH, GSTK1, MTHFD1, FKBP5, RPL35A, ETF1, ETFDH, DIAPH1, JPT1, RMND1, GSE1, RPL17, GNG12, ERLIN2, TXNDC17, DBT, MTCH2, RABGGTA, FDFT1, RAB17, RPL15, GOLPH3, SRM, ACSF2, PPA1, TTC19, NME3, SQOR, ABCF1, GATAD2B, NARS2, CUL4B, RPS2, CPT2, IDH3G, HSPA8, SERBP1, ARHGDIA, INTS7, HSPE1, LBR, NDUFS5, RANBP1, GM2A, RCN2, CLYBL, GMPPB, FH, MRPL15, LAMTOR3, TBCB, STK39, ABCC4, DPP3, TMPO, CC2D1A, TMED2, BZW1, FUCA1, CCT2, CASK, NDUFA7, SFXN3, PSMD13, ZNRD2, ERAP1, ISCU, SLC25A1, APPL1, MTA1, ATP7A, MRPL3, NOP14, SYNJ2BP, ABHD10, SYS1, MRPL24, EIF1AX, RDX, CHCHD10, L2HGDH, TANC1, PSMA6, FXYD3, KNOP1, CAPZB, MRPL55, RSL1D1, MAOB, KDM1A, MLYCD, USP14, RAB6A, PAFAH1B3, SAMM50, CCT5, GBE1, ACTL6A, TOMM34, PHYH, BCAP29, EIF3F, BCAM, NUCB2, PDHB, DSC2, EIF2B5, GOT2, NDC1, MPC2, HDAC2, APOO, OXSM, RPS27, RPS5, PPP6C, ETFA, HINT2, MRPL41, LPCAT3, MRPL50, KIAA1191, PLOD1, KIF2A, CPNE1, NDUFS6, MYO1D, ATP9A, UMPS, LGALS3BP, NLRX1, ATPAF2, FDPS, DRG1, ATIC, TMED7, MRPL44, ANKHD1, UROD, HSPA4L, EPHX1, OCIAD1, PPIL1, HLTF, DHTKD1, SHPK, BCKDHA, PSMD3, GSTO1, COX6B1, HSD17B8, APOL2, IVD, IDH3A, WDR46, ECPAS, KRI1, EIF1, ACOT1, MRPL43, TCOF1, PFAS, WARS2, ATP6V0A1, TARS1, RELA, ECHS1, MRPL17, MOV10, BOLA2, PKM, MTHFS, ATP5PO, MTCH1, PFDN6, MAP2K3, NELFA, EDC4, ABCB8, TIMM9, RMDN1, BAG6, ADSS2, RDH11, PRKCD, RRM1, CHCHD2, DNAJB1, DHRS1, SEC61B, RPL27, SLC1A5, ABCF3, SEC22B, SLC25A13, THNSL1, TMC4, PPT1, PAK4, RPS12, PDHX, FLOT2, PHGDH, VPS4A, GATD3, ECH1, ALDH5A1, RETSAT, PSMD6, SEPTIN5, DNM1L, CLGN, GPX4, PPP1CC, CAPN5, UBA6, TMEM11, HK2, LAMP2, ACTR3, PPP6R3, FAM169A, BPHL, RPL26, SPCS1, TUBGCP2, SCCPDH, NQO1, CTNND1, ANXA6, TPM1, GMPPA, EEF2, MRPL51, EPS8L2, NEDD8, RPL13A, RPL35, YWHAQ, HADHB, SEPTIN9, ATP5PF, TKT, SLC25A3, PIEZO1, OCLN, LAMTOR2, ABCF2, PPM1G, NT5C2, ACY1, ME2, SFXN2, MANBA, TPT1, PDCD6IP, PTBP3, RDH13, OCIAD2, COX5A, ARMCX3, NPC2, WDR36, EIF3A, GAPDH, CD276, RPL24, PTGES3, PRDX3, NHP2, CDK5, MRPL58, PDCD4, FAHD2A, NDUFS1, SMPD1, GALE, PTGR3, POLR1D, LACTB, SUCLG2, IDH3B, SNX5, BCCIP, MIX23, VDAC3, CHID1, SEC11C, SUCLA2, HLA-A, PPA2, CCT7, ODR4, PLS3, EIF4A1, HSD17B10, EIF4H, H1-5, PMVK, RPL34, GOT1, RPL38, NAPRT, ABHD16A, GRB10, TMEM87A, PCCA, RPL12, SETD3, TMEM43, YTHDF2, NUDT5, TRPM4, DDX50, NDUFC2, SLC25A16, DLAT, RPS21, UBE2V1, TMEM168, ENO1, IPO5, ACOT9, SPR, CNPY2, CAND1, MRPL52, ARPP19, ATOX1, COBLL1, ARFGEF3, KLK3, SHMT1, AARSD1, REXO2, PIP4P1, PRRC2A, NDUFS8, GLRX3, KYAT3, RPS10, RPS9, GSPT1, ATP5MG, FKBP2, ACSL1, METAP1, TM7SF2, WBP11, HEXA, DLST, UQCRQ, CPQ, NASP, GLUD1, ACACA, SPRYD4, RFC3, NPDC1, HINT3, UBQLN2, NAGA, CCT8, CAMK2D, FAM3C, HDHD3, SDAD1, PPP1R8, MRPS14, EIF2S2, SLC25A12, DCAKD, ITPK1, GFER, KDSR, RPLP2, CSNK2A1, DNAJA1, CIB1, EIF5A, PBDC1, VRK1, STX12, NLE1, CUL4A, EPRS1, PCNA, GSK3B, CHTOP, GGCT, GSR, RPL30, PCBP1, SLC35B2, PRPS2, CISD1, KPNA2, MTX2, MGST1, COQ7, RAB2B, GLB1, HARS1, RACK1, RPS26, NFS1, RIDA, ATP2C1, PPP1R10, ARSA, RPL13, DDX21, OGDH, CLIC4, LYPLA1, GDF15, TXN2, MAPRE1, PTPN11, PGD, GOLM2, CORO1B, MAPK1, TUBB8, PNPLA4, OLA1, CTSB, TUBG1, SLC25A6, CACYBP, MTX3, EIF2B4, G3BP1, TXNRD1, RPL6, HIBADH, MIA2, OPA1, CAB39L, RPS4X, RUVBL1, ROMO1, GALNS, CUX1, ACOT13, TIMM8A, GPI, AIP, SIRT3, BLMH, LEMD2, LARP1, DBR1, RPS6, SDR39U1, DDI2, TBCD, PDHA1, DNAJA3, HSP90AB1, SMS, COXFA4, MRPL49, LIN7C, ACO1, AGPS, EDF1, ACADVL, RCN1, RPL28, BZW2, SLC25A21, HDLBP, HIGD1A, PFDN2, VCL, NT5DC1, RPS25, CBR4, SLC25A4, UBE2M, ACAA1, CHMP5, YARS2, GNS, CRYZ, NAA15, UQCC6, AK1, CARS1, HEXB, NDUFAF4, PRDX5, MTAP, ALDH6A1, PARS2, EXOSC9, EIF4E, ASAH1, SLC25A22, IARS1, EIF2B3, RFC4, SFXN4, MRPS15, CLUH, CKB, VPS13A, CMTM4, MRPL4, RPL3, TM9SF2, RPS18, SLC16A1, MRPL42, IPO7, C8orf82, SNTB2, EXOG, TUBB, EXOSC3, UCHL5, RABL3, PMPCB, NDUFB8, SLC25A24, TMEM167A, TXNRD2, UQCRC1, HLA-B, MRPL39, NSA2, EPN1, DHRS13, ARHGEF16, SPG7, MT-CO2, RFC1, ATG7, STRAP, MDH2, ACAD8, COA6, COPZ1, ACOX3, CDC37, PCBP2, DBI, PLEC, PIGG, MRPL23, UPF1, EEF1G, RDH14, SLC25A17, CKAP5, ACADS, ATXN10, TNPO1, EIF3H, RAI14, NIPSNAP3A, EEF1A2, RPL7A, NDUFA3, TSLIG3A, MYO6, ARPC5L, ACAT1, MRPS10, EIF2A, PDPR, USP54, CHCHD3, RFC5, SUMO1, SLC27A1, DDX6, GUK1, RAP1GDS1, NDUFA10, STUB1, EIF4G2, ATXN2, TTLL12, VDAC2, RAD23B, HSPA9, VWA8, MRPL10, CROT, ANXA4, ALDH3A2, MTX1, NDUFA12, CPNE3, CARS2, NDUFA5, COX17, MRPL46, RPS23, MMAA, ISCA2, MMP24OS, EIF4B, NDUFS3, RBBP7, CSDE1, CTBS, CLMN, XPO7, RPL5, NELFB, AGTRAP, SLC25A11, PFKP, BCS1L, MBLAC2, RPL8, EIF3E, DRG2, AR, PRPSAP2, SCO1, PTGFRN, FIS1, GLYATL1, BLVRA, RPS29, MRPL37, MRPL48, BCKDK, HSPA4, EIF3L, PGAM1, MAN2B1, DNAJC10, PSMB6, ASMTL, ALCAM, PPIA, CISD3, FARSB, RPS7, EIF3I, HOGA1, OGFR, CUTA, YARS1, WDR43, RPL7, MAT2A, GCDH, LYPLAL1, ADAM10, TK2, MT-CO3, ABAT, SARS2, ITPR1, PSME1, RPL37A, ABCD1, FLOT1, VDAC1, SCP2, DHRS7B, ARHGAP1, DCTPP1, NIPSNAP2, RPS19, BDH1, SLC25A25, NAXD, GALNT3, PAFAH1B2, SH3GL1, IDH2, PUSL1, RAP1B, PIN4, LAP3, SURF4, MT-ATP8, RMDN3, EPHX2, EIF3D, RPS15, RPS17, CS, HSPD1, TACO1, COX5B, USP10, PLCB4, RPL18A, PARP1, HEBP1, POLR1G, COX7A2L, SMARCD2, HMGB2, LRRC47, SIRT5, NDUFA8, CHCHD6, COX6C, SNAP29, RPL14, CDV3, IMPDH2, NAALADL2, PSMD12, MRPS23, WDR1

Column: 41419_2022_5090_MOESM5_ESM.xlsx-Sheet1-protein_name
Caption: groups were all greater than 0.80, indicating a good reliability of experimental results (Fig. **2**)  Table S2
Genes (61): PLOD3, CLN5, APMAP, STT3A, GAA, GOLM1, CD47, LGMN, NEK5, EMC10, GDF15, FN1, CALU, LAMP1, P4HA1, IGF2R, CD276, PLOD1, LAMP2, HYOU1, ALCAM, CNNM4, HEXA, LMF2, NOMO3, ENPP5, ATRN, FKBP9, GNS, BPNT2, RCN1, GOLM2, ASAH1, FOLH1, NXPH4, STIM1, SUN2, SLC44A4, LMAN2, STT3B, PTPRJ, NAAA, ERO1A, TPP1, EMC1, NCLN, PTGFRN, LAMC1, DSG2, ARSD, PIGT, EGFR, PPT1, SUMF2, EFNA5, JMJD8, LAMA5, PON2, NPTXR, NCAM2, CDCP1
